Gene lists read by software from the paper's tables and supplementary files (Rummagene). Names were converted to human gene symbols, whatever the organism studied; row order is not kept.

Genes (7): NEK9, SLC39A2, PIP4P1, CEP55, CPLX1, ACIN1, PRDM9
Column: pgen.1005387.s017.docx-0-Genec
Caption: showed suspicious linkage and LD patterns were removed from all analyses (S2 Fig and **S4 Table**)  SNPs associated with subtelomeric recombination rate in females and males.(DOCX)  Click here for additional data file

Paper: PMC4634960
